Source: Rummagene, which extracts columns of genes from supplementary tables. Genes are given as human symbols even where the study used another organism, and not in the table's order.

Genes (9): CYP11A1 IGF1 INHA MC2R NLRP14 PNLIPRP2 SULT2A1 TCL1A ZP4
Column: elife-57843.nxml--Unnamed_0
Caption: inhibition of mTOR is one of the best-documented life-prolonging interventions from invertebrates to mammals (**Table 2**)  Behavior of important aging-relevant genes and pathways in this studyGH1IGF1IGF1RKLSIRT1MYCmTORPRKAA2 (AMPK)TP53SOD2FOXO3Protein synthesisProteasomeLysosomeRespiratory chainApoptosis

Genes (10): FOXO3 GH1 IGF1 IGF1R KL MYC PRKAA2 SIRT1 SOD2 TP53
Column: elife-57843.nxml--Gene_pathway

Paper: PMC8012063
